Gene lists read by software from the paper's tables and supplementary files (Rummagene). Names were converted to human gene symbols, whatever the organism studied; row order is not kept.

Genes (6): ADAM10 APOE APP ENO4 MPO PSEN1
Column: ijms-24-16013.nxml--Target_Name
Caption: docking score of less than −7 kcal/mol indicates a more robust binding activity [36]. **Table 2**  CBD docking score (kcal/mol) to identify potential targets related to AD by molecular dockingENOSMPOAPOEAPPADAM10PSEN1

Paper: PMC10648567
